Paper: PMC9536837 (part 6 of 6)
Source: Rummagene, which extracts columns of genes from supplementary tables. Genes are given as human symbols even where the study used another organism, and not in the table's order.

Column: elife-74263-supp1.xlsx-Sheet1-gene_name
Genes (597): ANXA2, VWA2, CBFB, TLE1, SYTL4, KHDRBS3, ITM2A, SNAI1, MID1, KCNJ3, TBXT, DAPK1, RET, ATP1A2, CDH24, SPON1, NFE2L3, DLL1, PTPRZ1, MYO10, RAB20, IRF2BPL, PACSIN1, TPST2, ARHGAP10, CARMIL3, RMND5B, SPIB, CER1, SLC25A48, SLAIN1, PKDCC, LEFTY2, SLIT1, HOXB7, TEX261, GFOD1, MMP15, AOPEP, COL23A1, TFAP2C, B3GNT7, RUMY3, CRHR1, CDX2, GADD45A, FAM53B, FOXB2, CYYR1, MYOF, GSTM3, EFNB2, GHDC, HAS2, HHEX, GRIK5, CDKN1C, CD177, TGIF1, CRYM, LPAR6, ADORA1, KIF1A, DKK4, ITGB1BP1, STEAP2, RGS6, RASGRP2, SESN3, SLC52A3, ARHGEF40, COL5A2, PER1, SHH, GABRB2, GRM4, ZIC2, BAALC, SOX2, DMD, NODAL, ELL2, NANOG, HES4, COL6A2, GSC, KIF26B, TFDP1, PKNOX2, KCNK17, FOXP1, MZT1, NUDT2, CALN1, CCDC74B, GNB4, TTLL11, DLC1, RBM47, FGFR3, TAGLN, EGLN3, AP3B2, SHISA3, ADAMTS12, CCND3, STX3, THBS2, COL5A3, MLXIPL, LRIG1, LEFTY1, COX7B, INKA2, OTX2, CDA, HOXC5, SALL1, USP44, TENM1, PALM3, EPB41L3, CCL26, FBXL7, SLC22A15, RASSF2, GATA6, KDR, RAP1GAP2, AFAP1L2, NID2, PYGO1, CHMP3, SEZ6L, MSX1, FBP1, TLE3, PXN, SLC8A1, ALOXE3, PPP1R14C, CSK, PHOX2A, LRRN2, MALT1, EPHA1, SIAH2, MMP17, KCNJ5, COLGALT2, STEAP3, HAPLN1, FCSK, SHB, TIFA, RBFOX1, PLXNA2, DND1, CCN1, ATP8A1, HOXB1, CEMIP, APLNR, LDLRAD4, SMPD3, FIBCD1, ZBTB7B, NECAB1, SSTR1, FGF17, DMXL1, IRX2, MYEF2, UBTD2, ITPR1, FAT2, FOXC1, NBEAL2, DDR2, EPCAM, DIXDC1, KCNQ5, STOM, WNT5A, NKX3-1, ZFHX2, RGS16, AP5B1, FOXC2, TMEM170B, CCDC141, PBX3, C11orf87, GLTP, RNF122, TNFRSF1B, ABLIM1, TMEM132C, ZNF703, CFAP74, SMPDL3B, DOCK6, LRRC4C, SRRM3, LHX1, GBX2, FOXP4, FOXF1, TNS2, CACHD1, SSTR2, FOXD3, TMEM132B, STXBP2, AKAP12, PRR5L, ASPNAT, ATXN7L1, HOXA3, RBL1, ZSWIM4, ZSCAN10, ADORA2B, FURIN, SORBS1, DYRK3, HOXD1, RBPMS, STARD8, SUSD2, RUNX3, LAMP5, IL6R, PHLDB3, PAK3, IGSF8, LRAT, PAQR8, PLEKHG3, BTBD6, ADM, SNAI2, NOTCH1, MAP4K1, DSC3, RFLNA, ALDH1A3, ARL4D, SORCS2, RHBDF1, CXCR4, NAT2, NLRP12, TMEM64, HOXA2, CNOT11, SPINT1, PLEKHG4B, EPHA4, SCD5, CREB5, ALDH1A2, ENTREP1, SLCO2A1, FANCC, LEF1, BCL2, PCDHB1, SPATS2L, UQCR11, DUSP7, TGFBI, MVP, MGAT4C, FCGRT, TMEM151B, PAK1, MUL1, SNTB2, CABLES1, ST8SIA3, LMO2, NRCAM, SOX21, ADAMTS17, ADCY7, F13A1, FGF9, CDH11, PSTPIP1, NOLC1, FBLN7, GMPR, WFDC2, PDYN, CAMSAP1, TMEM187, CENPW, CACNA1I, SERPINE2, DOK5, PLEKHA7, ITGB8, SUSD5, GPRC5B, TFF3, SOX17, EFCC1, SYNE4, ATF7IP2, HES7, EDAR, SLC8A3, PREX2, CHST2, PLA2G6, SRGAP1, CLDN3, PCDH10, TRIP13, SDC2, DMTN, DSG2, JAG2, WNT3A, RSPO3, TOX, FOSL2, PRTG, NET1, ARRDC1, HOXB5, PDGFRA, TXNRD2, SCARF1, P3H2, TRAM2, TOB1, AJUBA, BCL2L2-PABPN1, TBX6, SP8, HMX2, FADS3, KLHL14, RBP1, TCL1B, KCNJ11, CMTM6, JARID2, CCN4, ST6GAL2, KRT74, ARRB1, HVCN1, CACNA1E, ROR1, FGF8, PLD2, ST8SIA6, GLIS2, LRATD2, HEYL, SMC6, SLITRK5, DPP10, DAB1, FZD5, CDX1, HMGB2, TOR4A, ZIC5, ARL10, PRDM14, CPOX, CFC1, RND3, PPP2R2B, MFNG, ADAMTS8, PIK3C2B, RARG, SPOCK2, RYK, PAQR4, SCARA5, FGFR2, B3GALT1, SLC22A23, NUDT11, ADGRL2, PIM2, EOMES, SMIM43, ACCS, RPRM, MYZAP, ST6GALNAC2, CACNG8, EOGT, MBNL1, STAG1, PHLDA1, NANOGP8, GCNT4, CXCL14, PSMB9, RALGAPA1, PTCHD1, MANSC1, CST2, PITX2, FAM163A, HOXB2, DIO3, SLC37A1, STAT5A, L1TD1, DUSP10, TENT5B, AXIN2, DISP2, FIG4, VWA5A, RASL11B, PNO1, TCERG1L, MEST, ABCG2, BCL7C, ISLR2, NRIP1, SLC25A24, WDR91, SERTM2, B3GLCT, NR0B1, IL34, WDFY3, MLLT3, C6orf141, SP6, PPP1R9A, ADAMTS16, UNC5C, COL11A1, KIZ, C2CD2, PLS1, CAPRIN2, VWDE, COL5A1, WNT5B, PLP1, KIAA0513, TUFT1, KIAA1549L, PLXDC2, PARD6A, DLL3, RAB27A, SMIM10L2A, TMEM9B, WNT3, SDC1, TLE2, MSGN1, PCDH18, DGKQ, MFAP3L, PENK, PLLP, ELOVL2, YBX2, PPP1R16B, CBLN2, NEDD9, DGKG, AMOTL2, WSCD1, RAP2B, URAD, IL6ST, COLEC12, GALNT10, C1S, AHNAK, MYL9, CADM4, DDAH2, AURKC, IFFO2, CD24, POU3F4, SYNGR3, CREB3L2, CKB, TNC, ENPP4, HAPLN3, SCARA3, GDF3, UTF1, GNG4, CELSR2, SHISAL2B, FERRY3, SLIT3, CCDC172, PIP5K1B, PRIMA1, CORO1A, CDH6, PLK2, WNT8A, ATL1, UTRN, AP1S2, DNAJC6, SATB1, PI4K2B, FEZF1, MME, SH2B3, ZHX1, APCDD1, ISLR, DGKI, ADGRG2, SCNN1A, MMP2, HSD11B2, PCDH19, EVX1, VSTM2L, ADAMTS15, RABGAP1L, KLHL4, MEIS2, GABBR2, CD200, DPPA4, HOXD3, PRSS23, RASSF10, CCDC80, TGFA, TCF7L2, DTWD2, CEACAM21, MRTFB, LITAF, PCDH1, RASSF5, FLNC, CITED1, ARHGEF26, CNOT9, APCDD1L, ABCG1, SERPINA5, LRRC8C, N4BP3, BMP2, FAM20C, RAB3IL1, MAN1C1, IL23A, GRIN2A, RAPGEF1, HHIPL2, SKIL, VIM, INKA1, GK, SELENOM, IDO1, ENC1, RBM20, SPTLC3, SNRPN, TMPRSS11E, LYPD6, NBEA, FBLN2, GEN1, SHISA6, TOX3, AKAP7, CRABP2, PTPN14, JPH2, FGF3, GASK1B, HOXA1, ZNF778, FILIP1

Column: elife-74263-supp6.xlsx--1000_to_0_bp-Gene_Name; elife-74263-supp6.xlsx--1000_to_0_bp-1; elife-74263-supp6.xlsx--1000_to_0_bp-gene_name
Caption: their upregulated counterparts were not (Figure 8B, C and F, Figure 8—figure supplement 1D, **Supplementary file 6**)  List of TBXT target genes which are differentially expressed following Tet treatment (padj<0.05 log2FC>|0.5|) and Gene Ontology Biological Processes enrichment analysis.Genes are listed in relation to the genomic position (in relation to TSS) of TBXT binding within their proximity. Blue highlight denotes downregulation while red represents upregulation in expression
Genes (60): MLLT3, RAB27A, CDX1, UQCR11, PER1, DUSP7, SP8, AXIN2, DAB1, RHBDF1, ADGRL2, PCDH18, DLL3, UNC5C, TLE3, CDH24, MSX1, MEIS2, HMGB2, APLNR, LRIG1, NID2, KHDRBS3, GALNT10, HOXD3, SLITRK5, RAP2B, TBX6, SERPINE2, PCDH1, TCERG1L, CHST2, FGF9, AKAP12, SNAI2, FOXF1, AJUBA, PDGFRA, HOXA1, MSGN1, CCN4, TOX3, HOXA2, HHIPL2, UTRN, JAG2, RASL11B, PLEKHG3, WNT5B, HOXB5, WDFY3, RBL1, AP1S2, TBXT, HAS2, HOXC5, STAG1, MYOF, SDC2, ARHGAP10

Column: elife-74263-supp6.xlsx--2000_to_500_bp-Gene_Name
Genes (122): HOXB2, PKNOX2, STAG1, HES4, AMOTL2, YBX2, HOXA1, KCNJ5, CNOT9, CACNA1I, TBX6, APLNR, PLP1, STEAP2, HMGB2, KLHL4, AP1S2, ALOXE3, PCDH18, CDH24, HAS2, WNT5B, SP8, SH2B3, HOXB7, GALNT10, ZNF703, GEN1, TENM1, DLL3, LRIG1, INKA2, CDKN1C, DAB1, HOXC5, MEIS2, CHST2, SLITRK5, CYYR1, HOXA2, EVX1, RAB27A, NID2, AKAP12, LEF1, RFLNA, FGF17, MSGN1, TLE3, KCNJ3, SPOCK2, UNC5C, DYRK3, GADD45A, SERPINE2, MLLT3, CDH11, AXIN2, HES7, CCN4, ITGB8, PLEKHG3, FOSL2, UTRN, TOX3, PRTG, PHLDA1, RHBDF1, UQCR11, EOGT, TBXT, CITED1, MSX1, WDFY3, EPHA4, NOTCH1, HOXB5, SALL1, MYOF, ARHGAP10, WNT3A, DMTN, DISP2, ATP1A2, GBX2, CNOT11, GATA6, HHIPL2, FGF9, FGF8, HOXD3, ACCS, VWA2, BCL7C, KHDRBS3, SNAI2, NODAL, SMC6, DMXL1, ADGRL2, HOXD1, MMP15, CCDC141, PBX3, PER1, SDC2, COL5A1, DUSP7, RBL1, EFNB2, PKDCC, CDX1, FOXF1, TCERG1L, SHISA6, RASL11B, PDGFRA, ZBTB7B, JAG2, RAP2B, PCDH1, AJUBA

Column: elife-74263-supp6.xlsx-Gene_body-Gene_Name
Genes (293): ENC1, AXIN2, UNC5C, DMTN, AP3B2, ZBTB7B, RHBDF1, EPHA1, SLC8A3, COL5A3, DYRK3, PLEKHA7, FOXP4, USP44, C2CD2, RGS6, ADGRL2, ST8SIA3, ARHGAP10, FAM53B, SHISA6, PHLDA1, PHLDB3, ITPR1, SLITRK5, KCNQ5, LYPD6, TGFA, CSK, TOX3, TCERG1L, RASL11B, INKA2, MYO10, CDH11, GABRB2, ELL2, AFAP1L2, CALN1, HOXA1, RAB27A, CACNA1I, BCL2L2-PABPN1, NRIP1, RBM20, ARHGEF26, DLC1, SALL1, PRSS23, LRIG1, PREX2, ALDH1A3, CYYR1, RBPMS, TCF7L2, RAP1GAP2, STX3, ABCG1, CFAP74, ABCG2, GFOD1, HOXA2, ADCY7, SH2B3, IL6R, TMEM9B, DNAJC6, EDAR, DTWD2, CNOT9, STEAP2, NBEA, FBP1, SNAI1, LEF1, STAG1, EOGT, KIAA1549L, MMP15, GSC, FBLN7, DSG2, EGLN3, EPB41L3, ISLR, FGF17, SPOCK2, MFAP3L, MYOF, LRAT, MSGN1, RBM47, AP1S2, NOTCH1, PPP1R9A, DPP10, GATA6, FGF8, SHISA3, HOXD3, GPRC5B, MAN1C1, ARHGEF40, HOXC5, TNS2, BAALC, DGKI, HOXB7, WNT3A, ALDH1A2, NUDT2, HES7, GADD45A, DOK5, PCDH10, MEST, ADAMTS17, SP8, CACNA1E, PLEKHG4B, DDR2, TGIF1, RAP2B, ZIC2, ELOVL2, CABLES1, B3GLCT, ABLIM1, MLLT3, DMD, PAK3, SERPINA5, RASSF5, VSTM2L, CCDC141, PLS1, FEZF1, PRIMA1, SELENOM, CDKN1C, NAT2, APLNR, LRATD2, IFFO2, GMPR, SCNN1A, RSPO3, CCN1, SCD5, FURIN, PITX2, PAQR4, TENM1, WNT3, SMPD3, DAB1, CCN4, PKNOX2, CAPRIN2, TRAM2, CST2, HES4, PLEKHG3, PACSIN1, RND3, ZNF703, COL5A2, BCL7C, COLEC12, SATB1, PIK3C2B, SDC2, PDGFRA, GEN1, FOSL2, SLIT1, ADAMTS12, HOXA3, CREB3L2, WDR91, GRIN2A, SCARA5, ADORA1, SORBS1, COL5A1, PXN, KIAA0513, PDYN, SPON1, CCND3, PKDCC, RAPGEF1, GALNT10, CITED1, VIM, FAT2, PLP1, SERPINE2, DPPA4, CDH6, STARD8, ITGB8, PPP1R14C, EPHA4, LITAF, SLCO2A1, ST8SIA6, RABGAP1L, AMOTL2, KCNJ5, SORCS2, WDFY3, CRYM, ADAMTS15, SUSD5, TLE3, EVX1, F13A1, VWA2, NODAL, CEACAM21, HOXB2, SLAIN1, MEIS2, SLC37A1, HVCN1, SLIT3, KCNJ3, WNT5B, TPST2, ATXN7L1, GBX2, PLXNA2, DGKQ, ISLR2, ZFHX2, ATP8A1, PRTG, JPH2, MRTFB, MYZAP, AHNAK, URAD, PSTPIP1, FLNC, SLC8A1, MMP2, ACCS, WNT5A, TUFT1, AKAP12, CCL26, BCL2, CAMSAP1, SNRPN, KLHL4, ATP1A2, ST6GAL2, SMC6, HHIPL2, ST6GALNAC2, PTPN14, CRHR1, CKB, DAPK1, HAPLN1, MVP, APCDD1L, DMXL1, CDX1, MME, GLIS2, RUNX3, SYTL4, PCDH18, UTRN, SPTLC3, HAS2, RFLNA, SHH, SP6, DISP2, FBXL7, TGFBI, COLGALT2, RARG, LDLRAD4, LAMP5, TBX6, ITM2A, PBX3, FGF9, NID2

Column: elife-74263-supp6.xlsx-Downstream-Gene_Name
Genes (78): UNC5C, PER1, SPTLC3, ENC1, APLNR, PPP1R9A, ZIC2, MEIS2, AXIN2, KRT74, TMEM170B, AHNAK, SORBS1, GHDC, HOXA1, INKA2, GNG4, PENK, RABGAP1L, ELL2, FGF17, TENT5B, HOXA2, ARHGEF40, PLD2, MSGN1, SLC37A1, TCF7L2, EPHA4, RPRM, PAK1, EVX1, FAM163A, CDX1, CARMIL3, SORCS2, FOXF1, EPCAM, PCDH1, GLTP, FAM53B, IRF2BPL, HOXD1, DYRK3, ST6GALNAC2, PACSIN1, ADAMTS17, WNT3A, CD177, RFLNA, AURKC, SOX21, FGF8, GEN1, KCNJ3, MMP17, AMOTL2, URAD, FOXC1, HOXA3, ISLR, HOXD3, GBX2, TGIF1, SP8, GPRC5B, ATP8A1, MVP, SNAI1, MSX1, LHX1, HOXB5, SCNN1A, GSTM3, HOXB2, HES7, FOXP4, HOXC5

Column: elife-74263-supp9.xlsx-gained_close_sig-Nearest_Ensembl; elife-74263-supp9.xlsx-gained_close_sig-Gene_Name
Caption: significant loss of ‘open’ chromatin regions in TBXT knockdown cultures (Figure 8—figure supplement 2A,B; **Supplementary file 9**)  ATAC-seq analysis of trunk NC cells generated from hPSCs via NMPs in the presence of Tet.Includes: (i) Summary: Summary of detected peak numbers; (ii) all_peaks: List of all the peaks with P-value <0.05 (gained open, gained close, no change) with the relative annotations; (iii) Accessibility Loss padj <0.05: Significant Gained close peaks (pvalue adjusted (padj) <0.05); (iv) HOX genes: Peaks in HOX gene regions, yellow colour highlights the significant peaks (padj <0.05); (v) Enrichment-Accessibility Loss: Enrichment of Significant Gained close peaks (pvalue adjusted <0.05); (vi) Accessibility gain padj <0.05: Significant Gained close peaks (pvalue adjusted (padj) <0.05)
Genes (204): HOXA4, ARHGEF16, PLD2, PLP1, BIRC3, GLRA1, EPHA8, IQSEC1, ZSCAN20, NEO1, SH2B2, PRSS54, LOXL4, RNF220, DAAM1, ARHGEF28, GAS7, LYPD6B, ZHX2, PHLDB2, RRM2, SYT11, ARHGAP22, PRDM1, AMBP, ETV5, VSX2, KCTD16, CDH11, LIMD1, TUBGCP5, PPP1R2C, CD180, SAMD12, MAN1C1, TAC1, NFATC2, SPTBN1, SOX2, NRP2, C5orf58, FRMD5, ZCCHC24, FAM241B, BNC2, ADRA1D, SLC23A2, IGFBP3, MAP4K4, LITAF, ATP10B, ROR1, PROSER2, CNTN4, CMKLR1, CAPN8, COL9A1, EPHA4, EVC, FGF18, GNE, INSC, TANC2, KCNAB1, BUB3, TSEN15, CTTNBP2, ALPP, SETBP1, AFF3, PDXP, HOXA6, TOP2B, RBFOX1, CACNA1A, NRG2, WDR11, SELENON, RPL13, CDCA7L, C3orf52, ISG20, SPECC1, KCTD18, HEY1, MED13L, PLAC9, JMJD1C, PLEKHO2, ZNF703, CRIPTO3, RGR, ANK2, CRABP1, IL16, JPH1, FAM222A, AFF1, MGLL, C10orf90, DUSP21, CYP7B1, CDC42BPA, RREB1, TRIO, TEKT3, GCFC2, CSGALNACT1, TAX1BP1, ACSF2, ANKRD6, HIBADH, WDR18, NDC1, BTBD3, REV1, MN1, CWC27, CTNNBIP1, ATP6AP2, HOXB2, MUC4, SLC24A5, PKD2L2, NAV1, ALK, TMTC2, DAAM2, NIPAL4, PRDM9, ADAM19, KIF1B, RAMP3, MSANTD1, NIPAL3, TMPRSS9, TFAP2C, PURG, PPP1R14C, LDLRAD3, PELI2, TLE3, BCL2A1, NRXN2, LDHAL6B, PREX1, LYZL1, CTNNA1, PPFIBP1, UMODL1, TLE4, ABL2, COBL, HNF1B, RBM43, FRMD4A, MPRIP, MAP3K7, COL4A6, HOXA3, TCF7L2, IFT57, WWP2, ARHGAP21, ZKSCAN1, LDB2, ZNF518B, SYF2, HOXB1, WNT1, ATE1, AGRN, ZP3, FAM241A, SKI, FEZF1, NCAM1, CHD7, HOXB9, SEMA6D, ALLC, LBH, CIMIP6, SIL1, WNT3, PGBD5, CDX2, PLA2G2A, AFAP1L2, CPA6, PKDCC, C8orf48, PIK3R1, VPS26C, POU6F1, NMBR, FGF1, TMEM260, ACTL7B, EXOC7, ARHGEF3, CCL25, SCUBE1, STIM2

Column: elife-74263-supp9.xlsx-HOX_genes-Nearest_Ensembl; elife-74263-supp9.xlsx-HOX_genes-Gene_Name
Genes (8): HOXA6, HOXB2, HOXA4, HOXB9, HOXC8, HOXB7, HOXA3, HOXB1

Column: elife-74263-supp9.xlsx-Accessibility_gain_padj_0_05-Nearest_Ensembl
Genes (354): NXPH1, SCML1, SNX16, KCNU1, ODAD1, CD180, FARS2, UBE3A, POLD3, RGS5, NPFFR1, RAI14, GUCY2F, FBXO41, TOP1, EFCAB14, CHRNB3, ZNF143, RP1, KIAA0232, UBR4, NUAK1, PALM2AKAP2, CNIH3, POU3F1, MBOAT2, S100A6, FAM169A, PTN, CDH1, GPR26, ACTL7B, HTRA3, CARS1, MYLK4, NIPBL, XIRP2, TEF, OPCML, PARP11, NLGN3, NBAS, GPR141, BHLHE41, DNAH11, LBR, ID1, SLC13A4, MSRB2, ZNF16, CTSL, LIN9, CACNA1D, OSBP2, DENND1B, RGS3, ARSF, GREB1, GSG1L, B3GALNT2, AK3, FIGN, EVC2, NOS1, CXorf51B, VAV3, RASGEF1B, NAV2, OLFML1, SERPIND1, MROH5, RAB28, MYO7A, LYPD6B, GBF1, BANF2, EGFL6, SPOCK2, GLCE, SEC14L1, PARD6G, PTBP1, COX7A2L, FBXO10, KCNA5, R3HCC1L, ANKRD7, ARMCX1, CA11, COL26A1, GKN1, MAGEC2, ANOS1, EBF2, ACTR2, ZNF787, FOXI3, GLS, CHSY3, EPHA4, JDP2, SNTG1, ADAM17, FBXO17, PABPC4L, ATXN10, QPRT, FGF1, RBMS1, PLA2G12B, VIPR2, MCOLN2, CDON, PHACTR1, EYA2, LIAT1, NFIL3, INPP4B, PTPRM, ZNF444, DLEU7, HSPA12A, INSM1, RASD1, AGAP1, LHFPL2, ACAA1, ZFYVE21, DNAH9, C6orf118, GNA12, CUX2, SCGB1A1, GPR160, PDZRN4, SSPN, OLFML2B, GTF2A1, STN1, NFASC, FGFR4, ARHGAP40, FRMD3, SLC35D4, CAMTA1, PXDN, UFM1, SUSD2, FCHSD2, SLITRK1, PLCG2, TNFRSF1B, TLR4, TRIL, KCNJ4, CDC50B, SLC18A2, VWC2L, LAMC3, IYD, FOXE3, EHMT1, ANGPTL2, SYN3, EBF1, CIMAP2, APPL2, NFKB2, SIAH3, CLIP2, TPM1, FRMD4A, LYZL1, INHBA, ATP13A5, TOM1L1, FAT2, TMEM247, MYLK3, RNF152, PLB1, CNP, METAP1D, TBC1D14, GALNT10, PPM1H, KHDRBS3, CACNA1E, FAM110A, KASH5, GHSR, CMTM3, BCL2L10, BEND4, CHSY1, DACT1, SEPTIN9, RPL21, TMEM238L, TRAF5, ZNHIT3, TRABD2B, TUSC3, MSRA, ACKR2, TIMM10B, GALNT14, CPLX1, CERS6, ITGA10, TMEM87B, PLEKHG4B, TMEM229B, FHIP2A, ITGA11, KIAA1217, KLRF1, PALLD, LRRC41, PYGO1, PTBP2, EIPR1, KLHL21, ECSCR, CCDC192, LRATD2, GABRG3, UNC93B1, KLHL32, RTP4, SELENON, STAU1, FMR1NB, TREM1, ADAR, WASF3, GOLGA8J, ANGPT4, SRRM4, ADARB2, ABCA13, EEPD1, CCDC92, SENP2, RUNX1, LILRB3, TSPAN18, IFNW1, PDHA1, ROR2, LHCGR, SKOR1, MAP3K7, USP46, C4orf17, CLSTN2, CP, AFG2A, TTC8, N4BP3, SCML4, PRR23E, MVB12B, ARSI, CXCR5, MDFI, P2RX2, TJAP1, CNOT3, PLA2G1B, SMYD3, KCNJ3, C20orf203, TENT5A, HNRNPD, INTU, MYCL, DAOA, BLCAP, STBD1, DCAF12L1, KSR1, ATP9A, SLC51B, DYNC2H1, BNC2, BICRA, WASF2, TMX1, UBE2Q2, FUT9, NAT2, FOXC1, COX6C, GAB2, ARID1B, TMEM270, GPR176, EPDR1, PRSS21, RAD51B, SERPINA7, FRAS1, MEX3B, ABCB9, PRRX1, MID2, PHF20, ALKAL2, FEZF1, DPYSL2, NXPE2, GTPBP3, MAP1B, JAKMIP3, TBC1D12, PREX2, FNIP2, ADRA1A, TMEM200C, GNS, SLA, PYGB, KCNAB1, TANC1, ARHGAP24, METAP1, SMCO4, NTMT1, LCORL, RIBC2, CTBS, NFATC1, RYR3, LILRB2, TFCP2L1, SLX9, CTNNB1, B3GALT1, SESN3, LRTM1, ACSF3, H2BC11, STOX2, RUMY3, FASN, LMX1B, PLXNA1, GALNT5, CYB561A3, GJB6, PDE8A, FOXN2, HPCAL1

Column: elife-74263-supp9.xlsx-Accessibility_gain_padj_0_05-Gene_Name
Genes (355): ADARB2, LCORL, LRRC41, ADRA1A, FIGN, CXCR5, CAMTA1, BNC2, PLXNA1, JAKMIP3, TMX1, CTBS, STN1, POU3F1, C6orf118, HPCAL1, CLIP2, FAM169A, FRMD3, LMX1B, TMEM238L, MEX3B, SLC18A2, PPM1H, ATP9A, SCML4, LYPD6B, NOS1, CPLX1, SCGB1A1, SSPN, UNC93B1, GNS, PRRX1, UBE3A, FHIP2A, STBD1, TMEM270, FCHSD2, KHDRBS3, CNOT3, PARP11, ZNF787, PALLD, TRABD2B, SKOR1, TMEM247, PDZRN4, TBC1D14, INPP4B, EFCAB14, LILRB2, PTBP1, ACTL7B, KCNJ4, CDON, FUT9, NTMT1, NUAK1, ROR2, CACNA1E, COX7A2L, ARMCX1, SNX16, DENND1B, TIMM10B, ODAD1, METAP1D, RUNX1, DNAH11, CDC50B, ANKRD7, ARSI, ARHGAP40, CA11, MYO7A, FBXO10, BCL2L10, BANF2, PRR23E, CYB561A3, TMEM229B, GTPBP3, JDP2, PXDN, LILRB3, RASD1, CNP, BHLHE41, PLB1, FARS2, CHSY1, RAB28, SENP2, INTU, EGFL6, ABCA13, UBE2Q2, C4orf17, TMEM200C, PDE8A, ADAM17, CP, RASGEF1B, NFIL3, RAI14, EYA2, FAM110A, EHMT1, MDFI, NIPBL, BEND4, ZNF16, GRIFIN, PYGB, RPL21, KIAA1217, MVB12B, RTP4, GPR26, KCNU1, SESN3, CIMAP2, CTSL, ARSF, EPHA4, SLX9, TOM1L1, GSG1L, FRMD4A, ADAR, ACSF3, FASN, MBOAT2, MYLK3, GALNT5, CXorf51B, TOP1, ZNF143, FMR1NB, SERPIND1, EVC2, ITGA10, EEPD1, COX6C, KLRF1, PYGO1, MSRA, ANGPTL2, SPOCK2, DYNC2H1, TBC1D12, CHSY3, R3HCC1L, ID1, OPCML, GPR141, IFNW1, KSR1, GABRG3, SEC14L1, SERPINA7, MAP3K7, WASF2, FOXE3, ACTR2, CD180, TRIL, TLR4, GJB6, ATP13A5, STAU1, SLA, OSBP2, NFASC, ZFYVE21, SYN3, KCNAB1, EBF1, UFM1, USP46, GAB2, STOX2, FBXO17, ATXN10, POLD3, LRATD2, FOXN2, PDHA1, CDH1, GPR160, SRRM4, CERS6, ECSCR, NFKB2, HTRA3, PTN, PRSS21, CCDC92, METAP1, SLC13A4, BAGE4, MYCL, TUSC3, LAMC3, SEPTIN9, HNRNPD, CNIH3, MCOLN2, GREB1, FEZF1, FRAS1, NPFFR1, CCDC192, ANOS1, N4BP3, ALKAL2, SNTG1, RGS5, SLITRK1, GOLGA8J, PALM2AKAP2, SUSD2, CHRNB3, LRTM1, SMYD3, ZNF444, RIBC2, KIAA0232, PHF20, OLFML1, LHCGR, RP1, TFCP2L1, GBF1, B3GALT1, ANGPT4, GHSR, SCML1, PHACTR1, NAV2, SELENON, XIRP2, MAP1B, MYLK4, KASH5, ABCB9, CUX2, RAD51B, QPRT, KLHL21, WASF3, RBMS1, PTBP2, TNFRSF1B, TJAP1, PLA2G1B, LYZL1, ARID1B, SMCO4, FGF1, COL26A1, TSPAN18, DAOA, MROH5, CACNA1D, CMTM3, PTPRM, GALNT14, NLGN3, APPL2, NBAS, MID2, CARS1, DACT1, VIPR2, AK3, SLC35D4, AGAP1, GNA12, RYR3, ZNHIT3, TENT5A, TMEM87B, PABPC4L, P2RX2, KCNJ3, ACKR2, SIAH3, MAGEC2, PLEKHG4B, FNIP2, TRAF5, ARHGAP24, GKN1, NXPE2, DPYSL2, INHBA, LIN9, DCAF12L1, FBXO41, C20orf203, VWC2L, LBR, PARD6G, EPDR1, GTF2A1, AFG2A, GALNT10, RNF152, TPM1, NXPH1, PREX2, SLC51B, OLFML2B, RGS3, TANC1, UBR4, EIPR1, INSM1, NFATC1, ACAA1, RUMY3, FOXC1, KCNA5, GLS, MSRB2, CLSTN2, PLCG2, CTNNB1, VAV3, GLCE, FAT2, GPR176, PLA2G12B, LHFPL2, H2BC11, HSPA12A, TEF, FOXI3, TREM1, S100A6, ITGA11, EBF2, DNAH9, KLHL32, IYD, GUCY2F, LIAT1, BICRA, NAT2, BLCAP, FGFR4, TTC8, B3GALNT2
